Source: Rummagene, which extracts columns of genes from supplementary tables. Genes are given as human symbols even where the study used another organism, and not in the table's order.

Genes (13): ABL1, ANKRD28, DEK, HHEX, MET, NSD1, NSD3, NTRK1, RAP1GDS1, SET, SETBP1, TOP1, TOP2B
Column: v1.xml-TABLE_2-Fusion_partner_gene

Paper: PMC3050641
